Source: Rummagene, which extracts columns of genes from supplementary tables. Genes are given as human symbols even where the study used another organism, and not in the table's order.

Genes (11): CXCL1, CXCL2, CXCL3, CXCL5, EZH2, GAPDH, IL18, KDM6B, MT-CO2, TNF, YAP1
Column: 13148_2024_Article_1626.nxml-Table_2-Gene

Paper: PMC10800074
